Gene lists read by software from the paper's tables and supplementary files (Rummagene). Names were converted to human gene symbols, whatever the organism studied; row order is not kept.

Genes (6): EIF3H EIF4E2 MAGOHB RPL27A SF3A3 SUPT4H1
Column: 12943_2021_1471_MOESM1_ESM.docx-7-Gene_name
Caption: were performed with R software (version 3.6.0). Additional experimental methods are described in the **Supplementary Materials and Methods**  Additional file 1: Supplementary Materials and Methods. Table S1. Demographic and clinical characteristics of the subjects who participated in RNA-Seq and proteogenomic analysis. Table S2. Five differentially expressed circRNAs and significant fold changes. Table S3. Demographic and clinical characteristics of the subjects in FISH analysis. Table S4. Demographic and clinical characteristics of subjects with colorectal cancer and cancer-free controls. Table S5. Characteristics of patients with other types of cancer. Table S6. Demographic and clinical characteristics of the colorectal cancer patients before and after operation. Table S7. Characterization of circLPAR1-binding proteins. Table S8. The correlation between protein and its parental gene expression and prediction of RNA binding ability. Table S9. Sequences of circLPAR1 used for FISH analysis in the study. Table S10. Sequences of primers used for RT-qPCR in the study. Figure S1. The expression of circRNAs detected by RT-qPCR. Figure S2. The expression of circLPAR1 in CRC cells treated with actinomycin D and colorectal tumors. Figure S3. Characterization of exosomes derived from human plasma. Figure S4. The expression of traditional clinical biomarkers in plasma. Figure S5. ROC curve analysis of exosomal circLPAR1 and traditional clinical biomarkers in human plasma. Figure S6. Fluorescence observation of colorectal cancer cells after incubation with PKH67-labelled exosomes or non-exosomes. Figure S7. Fluorescence observation of colorectal cancer cells incubation with PKH67-labelled exosomes pretreated with cytochalasin D. Figure S8. The expression of circLPAR1 in exosomes derived from colorectal cancer cells. Figure S9. The effect of exosomal circLPAR1 on invasion and migration abilities of HCT116 cells. Figure S10. The effect of circLPAR1 overexpression on colorectal cancer cellular phenotypes. Figure S11. The cellular localization of circLPAR1 in colorectal cancer cells. Figure S12. MS2-CP-Flag was pulled down by anti-flag and evaluated by Western blot. Figure S13. The proteomic analysis showing 23 proteins levels based on 25 paired colorectal cancer tissues. Figure S14. Mass spectrometry analysis identification of eIF3h. Figure S15. The effect of BRD4 regulation by circLPAR1 on colorectal cancer cellular phenotype. Figure S16. The enrichment of miR-762 in the complex with MS2-CP-Flag. Figure S17. Effect of exosomal circLPAR1 on colorectal cancer progression in vivo

Paper: PMC8842935
